Gene lists read by software from the paper's tables and supplementary files (Rummagene). Names were converted to human gene symbols, whatever the organism studied; row order is not kept.

Genes (747): AARS1 ACAA2 ACADVL ACAT1 ACAT2 ACLY ACO2 ACP1 ACTA1 ACTN1 ACTN2 ACTN4 ACTR2 ACTR3 ADH5 AHCY AHNAK AIFM1 AIMP1 AK1 AK2 AK4 AKAP12 AKR1A1 AKR1B1 AKR1E2 ALB ALDH1A2 ALDH3A2 ALDH6A1 ALDH7A1 ALDH9A1 ALDOA ALDOC ALYREF ANKRD35 ANP32A ANP32E ANXA1 ANXA2 ANXA3 ANXA5 ANXA6 APEX1 APMAP APPL1 ARF4 ARG1 ARHGAP1 ARHGDIA ARPC2 ARPC4 ARPC5 ASS1 ATP1A1 ATP1B1 ATP2A2 ATP5F1A ATP5F1B ATP5F1C ATP5F1D ATP5ME ATP5MG ATP5PB ATP5PD ATP5PO AZGP1 BANF1 BASP1 BAZ1A BLMH BPIFA1 BSG C1QBP C3 CAD CALB2 CALD1 CALML3 CALML5 CALR CALU CAND1 CANX CAP1 CAP2 CAPN1 CAPNS1 CAPZA1 CAPZB CARHSP1 CARS1 CASP14 CAT CBX3 CCDC183 CCT2 CCT3 CCT4 CCT5 CCT6A CCT7 CCT8 CDC42 CDK1 CDSN CEP72 CFL1 CIRBP CISD2 CKAP4 CKB CKM CLIC1 CLIC4 CLTC CMPK1 CNDP2 CNN1 CNN3 COL1A1 COL3A1 COL6A1 COPA COPB1 COPB2 COPG1 COX4I1 COX5A COX5B COX6C COX7A2 CPA4 CPB1 CPNE1 CPNE3 CPS1 CRABP2 CREBRF CRIP2 CROCC CS CSE1L CST4 CST6 CSTA CSTB CTSB CTSC CTSD CYB5R3 CYCS DAD1 DBN1 DCD DCTN2 DDB1 DDOST DDX17 DDX39B DDX3X DDX5 DECR1 DHX15 DHX9 DLAT DLD DMBT1 DPYSL2 DPYSL3 DPYSL4 DPYSL5 DSC1 DSC3 DSG1 DSP DSTN DYNC1H1 DYNC1I2 DYNLRB1 ECH1 ECI1 EEF1A2 EEF1B2 EEF1D EEF1G EEF2 EIF2S1 EIF3A EIF3D EIF3F EIF4A1 EIF4B EIF4H EIF5A EIF6 ELAVL1 ELOB ENO1 ENO2 ENO3 EPPK1 EPRS1 ERO1A ERP29 ETFA ETFB EWSR1 EZR FABP3 FABP5 FASN FAU FBL FBLL1 FDPS FH FHL1 FKBP10 FKBP2 FKBP3 FKBP4 FLG FLG2 FLNA FLNB FLNC FSCN1 FUBP1 FUS GANAB GAPDH GARS1 GART GATM GCN1 GDI1 GDI2 GEMIN4 GGCT GGH GLO1 GLOD4 GLRX GLRX3 GMPS GNAI2 GOT1 GOT2 GPI GSDMA GSN GSTM3 GSTO1 GSTP1 GYG1 H1-0 H1-10 H1-5 H2AC21 H4C1 HADHA HADHB HAL HAS1 HDGF HEXB HK1 HMGA1 HMGA2 HMGB1 HMGB2 HMGB3 HMGN1 HNRNPA0 HNRNPA1 HNRNPA2B1 HNRNPA3 HNRNPC HNRNPD HNRNPDL HNRNPF HNRNPH1 HNRNPH3 HNRNPK HNRNPL HNRNPM HNRNPR HNRNPU HP1BP3 HRC HRNR HSD17B10 HSD17B4 HSP90AA1 HSP90AB1 HSP90B1 HSPA4 HSPA5 HSPA8 HSPA9 HSPB1 HSPB7 HSPD1 HSPE1 HYOU1 IARS1 IDH1 IDH2 IGF2BP1 IGF2BP2 IGF2BP3 ILF2 ILF3 IMMT IMP4 IMPA1 IMPA2 IMPDH2 IPO5 IQGAP1 ISYNA1 ITGB1 ITGB6 ITIH2 JCHAIN JUP KATNAL2 KHDRBS1 KHSRP KPNA2 KPNB1 KRT1 KRT10 KRT14 KRT16 KRT17 KRT18 KRT19 KRT2 KRT23 KRT5 KRT6A KRT6B KRT77 KRT78 KRT8 KRT80 KRT85 KRT9 LACRT LARS1 LASP1 LCN1 LDB3 LDHA LDHB LGALS7 LMNA LMNB1 LMNB2 LRPPRC LRRC59 LTF LYPLA1 LYZ MACROH2A1 MAP1B MAP4 MARCKS MARCKSL1 MAT2A MAT2B MATR3 MDH1 MDH2 MGST2 MRC2 MSN MT-CO2 MTHFD1 MYBPC3 MYH10 MYH11 MYH14 MYH2 MYH6 MYH7 MYH7B MYH9 MYL3 MYL4 MYL6 MYL7 MYL9 NACA NAP1L1 NAP1L4 NASP NAXE NCAM1 NCCRP1 NDUFA11 NDUFS1 NDUFV2 NEBL NEDD8 NES NEXN NHERF1 NME1 NME2 NNT NONO NPEPPS NPLOC4 NPM1 NUCKS1 NUCLEOLIN NUDT5 NUTF2 OLA1 OTUB1 P4HA1 P4HB PA2G4 PABPC1 PAFAH1B1 PAFAH1B2 PAICS PARK7 PARP1 PCBP1 PCBP2 PDCD5 PDHA1 PDHB PDIA3 PDIA4 PDIA6 PDK1 PDLIM3 PDLIM5 PEBP1 PFKM PFKP PFN1 PFN2 PGAM1 PGD PGK1 PGK2 PGLS PGM1 PGRMC1 PHB1 PHB2 PHGDH PIGR PIP PKM PKP1 PKP2 PLEC PLIN3 PLS3 PNP PODXL POLD1 PPIA PPIB PPP1R12A PPP2R1A PRB3 PRDX1 PRDX2 PRDX3 PRDX5 PRDX6 PRKACA PRKCSH PRKDC PRMT1 PRMT5 PRSS3 PSAT1 PSMA1 PSMA2 PSMA3 PSMA4 PSMA5 PSMA6 PSMA7 PSMB1 PSMB2 PSMB3 PSMB4 PSMB5 PSMB6 PSMC1 PSMC2 PSMD1 PSMD14 PSME1 PSME2 PTBP1 PTBP2 PTGIS PTMA PTMS PYGB PYGM QPRT RAB10 RAB11B RAB1A RAB28 RAB2A RAB43 RAB5A RAB6A RAB7A RAC1 RACK1 RAD23B RALY RAN RANBP1 RANBP2 RARS1 RBM4 RBMX RBP1 RCN1 RECQL RNH1 RO60 RPL10A RPL11 RPL12 RPL13 RPL14 RPL15 RPL17 RPL18 RPL19 RPL21 RPL22 RPL23 RPL23A RPL26 RPL27 RPL27A RPL28 RPL29 RPL3 RPL30 RPL31 RPL34 RPL35 RPL35A RPL4 RPL5 RPL6 RPL7 RPL7A RPL8 RPL9 RPLP0 RPLP2 RPN1 RPN2 RPS10 RPS11 RPS12 RPS13 RPS14 RPS15 RPS15A RPS16 RPS18 RPS19 RPS2 RPS20 RPS23 RPS24 RPS25 RPS26 RPS28 RPS3 RPS3A RPS4X RPS5 RPS6 RPS7 RPS8 RPS9 RPSA RRBP1 RSL1D1 RTCB RTN4 RUVBL1 RUVBL2 S100A10 S100A11 S100A8 S100A9 SBF1 SBSN SCGB1D2 SDHA SEC22B SEC23A SEPTIN11 SEPTIN2 SEPTIN7 SEPTIN9 SERBP1 SERPINA12 SERPINA9 SERPINB12 SERPINB3 SERPINB9 SERPINH1 SET SETD2 SF3B1 SF3B2 SFN SFPQ SFXN1 SH3BGRL SHMT2 SHROOM3 SLC16A1 SLC25A11 SLC25A3 SLC25A4 SLC25A5 SLC25A6 SLC2A1 SLC2A3 SLC3A2 SMC1A SMCHD1 SND1 SNRNP70 SNRPB SNRPD1 SNRPD2 SNRPD3 SNRPE SNX2 SOD1 SOD2 SORBS2 SPPL2A SPTAN1 SPTBN1 SRI SRM SRSF1 SRSF2 SRSF6 SRSF7 SSB SSR1 SSR4 STIP1 STMN1 STMN2 SUB1 SYNCRIP TAGLN TAGLN2 TALDO1 TBCA TCP1 TFRC TGM1 TGM2 TGM3 TKT TLN1 TMED10 TMED9 TMPO TNNC1 TNNI1 TNNT2 TPD52L2 TPI1 TPM1 TPM3 TPM4 TPT1 TRA2B TRAP1 TRIM25 TRIM28 TSN TTN TUBA1C TUBA4A TUBA4B TUBAL3 TUBB TUBB3 TUBB4B TUBB6 TUFM TXN TXNDC17 U2AF2 UBA1 UBE2N UCHL1 UGDH UGP2 UNC45B USP14 USP21 USP5 UTP14A VAPA VAT1 VCL VCP VDAC1 VDAC2 VDAC3 VIM VPS35 WDR1 WDR86 XPO1 XRCC5 XRCC6 YBX1 YWHAB YWHAE YWHAG YWHAQ YWHAZ ZG16B ZNF407
Column: mmc2.csv--Gene

Genes (1817): AAK1 AAMDC AASS ABAT ABCB10 ABCB7 ABCD3 ABCF1 ABHD10 ABHD11 ABHD14A ABLIM1 ABLIM3 ACAA1 ACAA2 ACACA ACAD8 ACAD9 ACADM ACADS ACADSB ACADVL ACAT1 ACO1 ACO2 ACOT1 ACOT11 ACOT13 ACOT2 ACOT9 ACOX1 ACOX2 ACP1 ACP2 ACSF2 ACSF3 ACSL1 ACSL3 ACSS1 ACSS3 ACTA1 ACTBL2 ACTN1 ACTN2 ACTN4 ACTR1A ACTR1B ACTR3 ACVR2A ACYP1 ACYP2 ADAM23 ADCY5 ADH5 ADHFE1 ADPRHL1 ADSL ADSS1 AFG3L2 AGBL3 AGK AGL AGPAT3 AGPS AHCY AHNAK AHSG AIFM1 AIMP1 AIMP2 AK1 AK2 AK3 AK4 AKAP1 AKR1A1 AKR1B1 AKR1E2 AKR7A2 ALAD ALB ALDH1B1 ALDH2 ALDH3A2 ALDH4A1 ALDH5A1 ALDH6A1 ALDH7A1 ALDH9A1 ALDOA ALDOC AMBP AMT ANK2 ANK3 ANKRD1 ANKRD17 ANKRD2 ANP32B ANXA1 ANXA11 ANXA2 ANXA5 ANXA6 ANXA7 AOC3 AP2A1 AP2B1 AP2S1 AP3M1 APCS APEH APOA1 APOA2 APOA4 APOB APOBEC2 APOC3 APOD APOE APOL2 APOO APOOL APRT ARCN1 ARF4 ARG1 ARHGAP1 ARHGDIA ARL1 ARL3 ARL6IP5 ARL8B ARMCX1 ARPC1A ARPC2 ARPC3 ARPC4 ARPC5L ARVCF ASAH1 ASMTL ASPH ATAD1 ATAD3A ATAD3B ATAT1 ATG7 ATIC ATOX1 ATP1A1 ATP1A2 ATP1A3 ATP1B1 ATP2A2 ATP2B4 ATP5F1A ATP5F1B ATP5F1C ATP5F1D ATP5IF1 ATP5ME ATP5MF ATP5MG ATP5MJ ATP5MK ATP5PB ATP5PD ATP5PF ATP5PO ATP6V1B2 ATPAF1 ATPAF2 AUH AZGP1 B3GLCT B4GALNT3 BAG2 BAG3 BANF1 BCAT2 BCKDHA BCKDHB BCKDK BCL2L13 BCO2 BCS1L BDH1 BDP1 BLMH BLVRA BLVRB BPHL BPIFA1 BPNT1 BSG BZW2 C16orf96 C1QBP C3 C5 C6orf136 C9 CA1 CAB39 CABP5 CALR CALU CAMK2B CAMK2D CAND1 CAND2 CANX CAP1 CAP2 CAPN1 CAPNS1 CAPZA1 CAPZA2 CAPZB CARS2 CASP14 CASQ2 CAST CAT CAV1 CAVIN1 CAVIN2 CAVIN4 CBR1 CBR4 CBX6 CCDC127 CCDC141 CCDC154 CCDC47 CCDC51 CCT2 CCT3 CCT4 CCT5 CCT6A CCT7 CCT8 CD151 CD36 CD59 CDC14A CDC42 CDH13 CDH2 CDIPT CDS2 CDSN CDV3 CEL CEP72 CEP83 CERS2 CES1 CES2 CFB CFH CFL1 CFL2 CGNL1 CHCHD1 CHCHD3 CHCHD6 CHDH CHMP4B CHP1 CHST2 CIRBP CISD1 CISD3 CKAP4 CKB CKM CKMT2 CLASP1 CLGN CLIC1 CLIC4 CLIC5 CLIP1 CLPB CLPTM1 CLTB CLTC CLU CLUH CLYBL CMBL CMC2 CMPK1 CMYA5 CNDP2 CNN1 CNRIP1 COA3 COA4 COA6 COASY COBL COL18A1 COL1A1 COL4A1 COL4A2 COL4A3 COMT COMTD1 COPA COPB1 COPB2 COPS2 COPS3 COPS4 COPS7A COQ10A COQ10B COQ3 COQ5 COQ6 COQ7 COQ8A COQ9 COX14 COX15 COX20 COX4I1 COX5A COX5B COX6B1 COX6C COX7A1 COX7A2 COX7A2L COX7C COX8A COXFA4 CPAP CPLANE1 CPNE1 CPNE3 CPOX CPPED1 CPS1 CPT1A CPT1B CPT2 CPVL CRACD CRAT CRIP2 CRK CRKL CROCC CRYAB CRYM CRYZ CS CSE1L CSN1S1 CSNK1A1 CSRP1 CSRP3 CST3 CSTA CSTB CTNNA1 CTNNA2 CTNNA3 CTNNB1 CTSB CTSD CTSZ CTTN CUL1 CUL4A CUL5 CUTA CYB5A CYB5B CYB5R1 CYB5R3 CYC1 CYCS CZIB D2HGDH DAD1 DAG1 DAP3 DARS1 DARS2 DBI DBT DCAKD DCD DCPH1 DCTN1 DCTN2 DCTN3 DCXR DDAH2 DDB1 DDOST DDX1 DDX17 DDX39B DDX3X DDX5 DDX6 DECR1 DES DGLUCY DHCR7 DHODH DHRS4 DHRS7 DHRS7B DHRS7C DHTKD1 DHX9 DIABLO DIDO1 DLAT DLD DLST DMAC1 DMD DNAJA2 DNAJA3 DNAJA4 DNAJB4 DNAJB6 DNAJC11 DNAJC19 DNHD1 DNLZ DNM1L DNM2 DNPH1 DOK7 DPYSL2 DPYSL4 DSC1 DSG1 DSG2 DSP DSTN DTNA DUSP3 DUT DYNC1H1 DYNC1I2 DYNC1LI1 DYNLL2 DYNLRB1 DYSF EARS2 ECH1 ECHDC1 ECHDC2 ECHDC3 ECHS1 ECI1 ECI2 ECSIT EDF1 EEF1A2 EEF1B2 EEF1D EEF1G EEF2 EGLN1 EHD1 EHD3 EHD4 EHHADH EIF2S1 EIF2S2 EIF3A EIF3D EIF3E EIF3F EIF3J EIF3K EIF3L EIF3M EIF4A2 EIF4B EIF4G1 EIF4G2 EIF4H EIF5 EIF5A EIF5B EIF6 ELAVL1 ELOB ELOC EMC1 EMC2 EMC3 EMC8 EMD EML2 ENDOG ENDOU ENKD1 ENO1 ENO2 ENO3 ENOPH1 ENPEP EPDR1 EPHX1 EPHX2 EPM2A EPRS1 EPS15L1 ERAP1 ERLIN2 ERMP1 ERP29 ESD ETF1 ETFA ETFB ETFDH ETFRF1 ETHE1 EWSR1 EXOG EZR F13A1 FABP3 FABP4 FABP5 FAF1 FAH FAHD1 FAHD2A FAM162A FARSB FASN FASTKD2 FASTKD4 FBLN5 FBXL12 FDPS FDX1 FDXR FECH FERMT2 FGA FGB FGG FH FHIT FHL1 FHL2 FHOD1 FIS1 FITM1 FITM2 FKBP2 FKBP3 FKBP4 FKBP5 FLAD1 FLG2 FLII FLNA FLNC FLOT1 FLOT2 FMC1 FMNL1 FN1 FN3K FRY FUBP1 FUNDC2 FXN FXR1 FXR2 FXYD1 G3BP1 GAA GALK1 GALM GALNTL6 GANAB GAPDH GARS1 GART GAS2L2 GBE1 GC GCDH GCLC GCSH GDI1 GDI2 GET3 GFM1 GFM2 GGCT GJA1 GK GLCCI1 GLO1 GLOD4 GLRX GLRX3 GLRX5 GLS GLUD1 GLUL GMPPA GNA11 GNAI2 GNAO1 GNG12 GNG7 GNPAT GNPDA1 GOLGA3 GOLT1B GOT1 GOT2 GPAT3 GPD1 GPD1L GPI GPNMB GPS1 GPT GPX1 GPX4 GRB2 GRHPR GRPEL1 GRSF1 GSDMA GSK3B GSN GSPT1 GSR GSTK1 GSTM2 GSTM3 GSTO1 GSTP1 GSTT1 GSTZ1 GTF3C1 GYG1 GYS1 GYS2 H3-7 H4C1 HACD1 HACL2 HADH HADHA HADHB HAGH HAL HARS1 HBB HBS1L HCCS HDHD2 HDHD3 HDHD5 HEBP1 HEBP2 HELQ HEXB HHATL HIBADH HIBCH HIGD1A HINT1 HINT2 HINT3 HK1 HMGCL HMGCS2 HMOX2 HNRNPA0 HNRNPA2B1 HNRNPA3 HNRNPC HNRNPD HNRNPDL HNRNPH3 HNRNPK HNRNPL HNRNPM HNRNPU HP HP1BP3 HPRT1 HPX HRC HRG HRNR HSD17B10 HSD17B12 HSD17B4 HSD17B8 HSDL1 HSDL2 HSP90AA1 HSP90AB1 HSP90B1 HSPA2 HSPA4 HSPA5 HSPA8 HSPA9 HSPB1 HSPB2 HSPB3 HSPB6 HSPB7 HSPB8 HSPBP1 HSPD1 HSPE1 HTRA2 HUWE1 HYOU1 IARS1 IARS2 IBA57 IDE IDH1 IDH2 IDH3A IDH3B IDH3G IER5 IGFBP7 ILF2 ILF3 ILK IMMT IMPA1 INPPL1 IPO5 IPO7 ISCA2 ISCU ISOC1 ISOC2 ITGA7 ITGB1 ITGB1BP2 ITGB6 ITIH1 ITM2B IVD JPH2 JUP KANK2 KANK4 KARS1 KATNAL2 KCNK13 KCNQ2 KDELR1 KGD4 KIF2A KIF5B KLC1 KLHL41 KNG1 KPNA3 KPNA4 KPNA6 KPNB1 KRT1 KRT10 KRT14 KRT16 KRT17 KRT2 KRT3 KRT4 KRT5 KRT6A KRT6B KRT7 KRT77 KRT78 KRT8 KRT80 KRT9 KTN1 KYNU L2HGDH LACRT LACTB LACTB2 LAMB2 LAMTOR1 LAMTOR3 LAMTOR4 LANCL1 LAP3 LARS2 LCLAT1 LCMT2 LCN1 LDAF1 LDB3 LDHA LDHB LDHD LETM1 LETMD1 LGALS1 LGALS3 LGALS3BP LGALS7 LGR6 LIMCH1 LIMS1 LMAN1 LMAN2 LMCD1 LMNA LMNB2 LMO7 LMOD2 LMTK1 LNPEP LONP1 LPCAT3 LPL LPP LRPAP1 LRPPRC LRRC10B LRRC20 LRRC32 LRRC47 LRRC59 LTA4H LTF LYPLA1 LYPLAL1 LYRM2 LYRM4 LYRM7 LYZ LZIC MACROD1 MACROH2A1 MAGEE1 MAIP1 MAN2C1 MAOA MAOB MAP2K1 MAP2K2 MAP2K7 MAP3K1 MAP3K12 MAP3K20 MAP4 MAPK1 MAPK14 MAPRE1 MAPT MAT2A MAT2B MATR3 MAVS MB MBLAC2 MCAT MCCC1 MCCC2 MCEE MDC1 MDH1 MDH2 ME1 ME2 ME3 MECR MED12L MEIOC MEMO1 MESD MFF MFGE8 MFN1 MFN2 MGST2 MGST3 MIA3 MICOS13 MIMS1 MIMS2 MIX23 MLEC MLIP MLYCD MMAA MMAB MMUT MOCS1 MOCS2 MOGS MPC1 MPC2 MPDU1 MPI MPST MRPL1 MRPL11 MRPL12 MRPL13 MRPL14 MRPL15 MRPL16 MRPL17 MRPL19 MRPL2 MRPL20 MRPL21 MRPL22 MRPL23 MRPL28 MRPL34 MRPL37 MRPL39 MRPL4 MRPL40 MRPL47 MRPL49 MRPL50 MRPL9 MRPS10 MRPS11 MRPS14 MRPS15 MRPS16 MRPS17 MRPS18A MRPS18B MRPS22 MRPS23 MRPS24 MRPS25 MRPS27 MRPS28 MRPS30 MRPS31 MRPS34 MRPS35 MRPS5 MRPS6 MRPS7 MRPS9 MRRF MSN MSRA MSRB2 MT-ATP6 MT-ATP8 MT-CO1 MT-CO2 MT-CO3 MT-CYB MT-ND1 MT-ND2 MT-ND4 MT-ND5 MT-ND6 MTAP MTCH1 MTCH2 MTFP1 MTFR1L MTHFD1 MTIF2 MTIF3 MTNAP1 MTPAP MTPN MTRES1 MTX1 MTX2 MUC16 MUL1 MVP MYADM MYBPC3 MYH13 MYH14 MYH2 MYH4 MYH6 MYH7 MYH8 MYH9 MYL1 MYL2 MYL3 MYL4 MYL7 MYL9 MYLK3 MYO16 MYO18A MYO1C MYOM1 MYOM2 MYOM3 MYOT MYOZ2 MYPN MYZAP NACA NADK2 NAE1 NAGK NAMPT NANS NAP1L1 NAP1L4 NAPA NAPG NAPRT NARS2 NATD1 NAXD NAXE NBAS NCCRP1 NCEH1 NDRG2 NDRG3 NDRG4 NDUFA1 NDUFA10 NDUFA11 NDUFA12 NDUFA13 NDUFA2 NDUFA3 NDUFA5 NDUFA6 NDUFA7 NDUFA8 NDUFA9 NDUFAB1 NDUFAF1 NDUFAF2 NDUFAF3 NDUFAF4 NDUFAF5 NDUFAF6 NDUFAF7 NDUFB1 NDUFB10 NDUFB11 NDUFB2 NDUFB3 NDUFB4 NDUFB5 NDUFB6 NDUFB7 NDUFB8 NDUFB9 NDUFC1 NDUFC2 NDUFS1 NDUFS2 NDUFS3 NDUFS4 NDUFS5 NDUFS6 NDUFS7 NDUFS8 NDUFV1 NDUFV2 NDUFV3 NEBL NEDD8 NENF NES NEXN NFS1 NFU1 NHLRC2 NIBAN1 NIPSNAP1 NIPSNAP2 NIPSNAP3A NIPSNAP3B NIT1 NIT2 NLRX1 NME1 NME3 NMNAT3 NNT NOL3 NPEPPS NPM1 NPTN NRAP NSDHL NSFL1C NUBPL NUCB1 NUCLEOLIN NUDC NUDT16 NUDT17 NUDT19 NUDT4 NUDT8 NUTF2 OBSCN OBSL1 OCIAD1 OFD1 OGDH OGN OLA1 OMA1 OPA1 OPA3 OPLAH OR4D10 ORC1 ORM1 ORM2 OSGEPL1 OTUB1 OXCT1 OXSM OXSR1 P4HA1 P4HB PA2G4 PABPC4 PACSIN3 PAFAH1B1 PAFAH1B2 PALLD PALMD PANK4 PARK7 PARP1 PARS2 PARVA PARVB PATJ PAXBP1 PBXIP1 PCBD1 PCBD2 PCBP1 PCBP2 PCCA PCCB PCDH18 PCMT1 PCSK9 PCYOX1 PCYT1A PCYT2 PDAP1 PDCD5 PDCD6IP PDE1C PDE3A PDHA1 PDHB PDHX PDIA3 PDIA4 PDIA6 PDK1 PDK2 PDK4 PDLIM1 PDLIM3 PDLIM5 PDP1 PDPR PDXK PDXP PEA15 PEBP1 PERM1 PET100 PET117 PEX11B PFDN1 PFDN2 PFDN4 PFDN5 PFDN6 PFKFB2 PFKL PFKM PFKP PFN1 PGAM2 PGAM5 PGD PGK1 PGK2 PGLS PGM1 PGM5 PGP PGRMC2 PHB1 PHB2 PHKB PIGR PIN1 PITRM1 PKM PKP2 PLAA PLCL1 PLCXD3 PLEC PLGRKT PLIN3 PLIN4 PLN PLPBP PLPP7 PLXNA3 PMPCA PMPCB PNKD PNPO PNPT1 POFUT1 POLDIP2 POLR1B POPDC1 POPDC2 PPA1 PPA2 PPFIA4 PPIA PPIB PPIF PPL PPM1K PPOX PPP1CA PPP1CB PPP1R12B PPP1R12C PPP1R13L PPP1R7 PPP2R1A PPP2R2A PPP2R5D PPP3CC PPP3R1 PPT1 PRDX1 PRDX2 PRDX3 PRDX4 PRDX5 PRDX6 PRELP PREP PRKAA2 PRKACA PRKACB PRKAG1 PRKAG2 PRKAR1A PRKAR2A PRKCSH PRKDC PRKG1 PRMT1 PRMT5 PROB1 PRR35 PRSS3 PRUNE1 PRXL2A PSAP PSMA1 PSMA2 PSMA3 PSMA4 PSMA5 PSMA6 PSMA7 PSMB1 PSMB2 PSMB3 PSMB4 PSMB5 PSMB6 PSMC1 PSMC2 PSMC3 PSMC4 PSMC5 PSMC6 PSMD1 PSMD11 PSMD12 PSMD13 PSMD14 PSMD2 PSMD3 PSMD6 PSMD7 PSMD8 PSME1 PSME2 PTCD3 PTDSS1 PTGDS PTGES2 PTGR1 PTGR2 PTGR3 PTPA PTPMT1 PTPN11 PTRH2 PTRHD1 PURA PXMP2 PXMP4 PYGB PYGM QARS1 QDPR RAB10 RAB11B RAB12 RAB14 RAB18 RAB1A RAB1B RAB21 RAB2A RAB5A RAB5B RAB7A RAB9A RAB9B RABGAP1L RABGGTA RACK1 RAD23A RAD23B RALA RALY RAN RARS1 RBM22 RBM44 RBPMS RDH13 RDH14 RDX REEP5 REXO2 RHOT1 RHOT2 RIDA RILP RMDN1 RNF123 RNF187 RNH1 RO60 RPA2 RPL10 RPL10A RPL11 RPL12 RPL13 RPL14 RPL15 RPL17 RPL18 RPL18A RPL19 RPL21 RPL22 RPL23 RPL23A RPL24 RPL26 RPL27 RPL27A RPL28 RPL29 RPL31 RPL35 RPL35A RPL38 RPL3L RPL4 RPL5 RPL6 RPL7 RPL7A RPL8 RPL9 RPLP0 RPLP2 RPN1 RPN2 RPP38 RPS10 RPS11 RPS12 RPS13 RPS14 RPS15A RPS16 RPS18 RPS19 RPS2 RPS20 RPS23 RPS24 RPS25 RPS27L RPS28 RPS3 RPS3A RPS4X RPS5 RPS6 RPS6KA1 RPS7 RPS8 RPS9 RPSA RRAD RRAGA RRAS RRAS2 RSL1D1 RSU1 RTCA RTCB RTN2 RTN3 RTN4 RTN4IP1 RTRAF RUVBL1 RUVBL2 RXFP2 RYR2 S100A1 S100A13 S100A6 S100A8 S100A9 SACM1L SAMD9L SAMM50 SAR1B SARS1 SARS2 SBDS SCARB2 SCCPDH SCFD1 SCGB2A1 SCO1 SCP2 SCPEP1 SCRN2 SCRN3 SDCBP SDHA SDHAF2 SDHAF4 SDHB SDHC SDHD SDR39U1 SEC11A SEC22B SEC23A SEC24C SELENBP1 SEPTIN2 SEPTIN7 SERBP1 SERPINA1 SERPINA3 SERPINB1 SERPINB12 SERPINH1 SET SFPQ SFXN1 SFXN4 SGCA SGCB SGCD SGCG SGSM1 SGTA SH3BGR SH3BGRL SH3GLB1 SHMT2 SHROOM3 SIAE SIRT3 SIRT5 SKP1 SLC16A1 SLC16A7 SLC1A3 SLC25A1 SLC25A10 SLC25A11 SLC25A12 SLC25A13 SLC25A20 SLC25A24 SLC25A3 SLC25A4 SLC25A46 SLC25A5 SLC25A6 SLC27A1 SLC27A6 SLC2A4 SLC35A4 SLC3A2 SLC4A3 SLC7A14 SLC8A1 SLIRP SLMAP SMCHD1 SMIM11 SMIM20 SMPX SMYD1 SNTA1 SNX3 SOD1 SOD2 SORBS1 SORBS2 SORD SPATA20 SPECC1 SPEG SPG7 SPR SPRYD4 SPTAN1 SPTB SPTBN1 SQOR SRI SRL SRPRB SRSF1 SSB SSBP1 SSPN STAT3 STBD1 STIP1 STOML2 STOX1 STRAP STX7 SUB1 SUCLA2 SUCLG1 SUCLG2 SUGP2 SUGT1 SUN2 SUOX SUPV3L1 SURF1 SVIL SYCP2L SYNCRIP SYNGR2 SYNJ2BP SYNM SYNPO SYNPO2 SYNPO2L TACO1 TAGLN TALDO1 TANGO2 TARS1 TATDN1 TAX1BP3 TBC1D4 TBCA TBCD TCAP TCP1 TECR TECRL TEFM TEX2 TF TFAM TFG TFRC TGM1 TGM2 TGM3 TIMCC TIMM10 TIMM13 TIMM21 TIMM44 TIMM50 TIMM8A TIMM8B TIMMDC1 TINAGL1 TIPRL TJP2 TKFC TLN1 TLN2 TM7SF2 TMCO1 TMED10 TMED4 TMED5 TMED7 TMED9 TMEM109 TMEM11 TMEM120A TMEM126A TMEM126B TMEM143 TMEM14C TMEM205 TMEM223 TMEM33 TMEM38B TMEM43 TMEM47 TMEM65 TMEM70 TMLHE TMOD1 TMX1 TMX2 TMX3 TMX4 TNNC1 TNNI1 TNNI3 TNNT1 TNNT2 TNPO1 TNS1 TOM1 TOM1L2 TOMM20 TOMM22 TOMM40 TOMM40L TOMM5 TOMM7 TOMM70 TOR1AIP1 TPD52 TPD52L2 TPI1 TPM1 TPM2 TPM3 TPM4 TPP1 TRAP1 TRDN TRIB1 TRIM54 TRMT10C TSFM TSG101 TSLIG3A TSPO TST TTC38 TTN TTR TUBA4A TUBA4B TUBA8 TUBB TUBB3 TUBB4B TUBB6 TUFM TWF2 TXN TXN2 TXNDC12 TXNDC17 TXNDC5 TXNL1 TXNRD2 UBA1 UBA3 UBE2H UBE2K UBE2L3 UBE2N UBE2V1 UBR3 UBR4 UCHL3 UFD1 UFL1 UFM1 UGP2 UNC45B UNG UPF1 UQCC1 UQCC2 UQCC5 UQCC6 UQCR10 UQCR11 UQCRB UQCRC1 UQCRC2 UQCRFS1 UQCRQ USH1G USO1 USP14 USP5 VAPA VAPB VARS1 VAT1 VBP1 VCL VCP VDAC1 VDAC2 VDAC3 VIM VPS11 VPS25 VPS26A VPS29 VPS35 VPS4A VWA8 WARS1 WDPCP WDR1 WDR19 WDR64 WDR76 WFIKKN2 WFS1 XIRP1 XIRP2 XPNPEP1 XPNPEP3 XPO1 XRCC5 XRCC6 YARS2 YBX1 YBX3 YWHAB YWHAE YWHAG YWHAH YWHAQ YWHAZ ZDBF2 ZFYVE1 ZG16B ZMPSTE24
Column: mmc3.csv--Gene

Paper: PMC12445721
